Source: Rummagene, which extracts columns of genes from supplementary tables. Genes are given as human symbols even where the study used another organism, and not in the table's order.

Genes (14): IFI6 LILRA1 CDH2 SLC1A5 DTX4 MX1 IFIT1 TNFRSF17 PTGS2 IFIT3 ICAM3 CD1C CXCL1 BATF3
Column: 41419_2021_Article_4299.nxml--Upregulated_genes_in_COVID-19_cancer_patients_compared_to_COVID-19_patients
Caption: common binding signature of transcription factors to the promoters of the genes modulated in COVID-**1**  Binding of IRF, STATs, BATF, HDACs, p300 and E2Fs to the regulatory region of upregulated and downregulated genes specifically modulated in COVID-19 cancer patients compared to COVID-19 patientsIFI6IFIT1IFIT3MX1SLC1A5TNFRSF17Downregulated genes in COVID-19 cancer patients compared to COVID-19 patientsAxin1BATF3BID (3 kb)CXCL1PDGFbCDH2CD1CICAM3PTGS2CD8aDTX4LILRA1

Paper: PMC8553595
